Paper: PMC10806268 (part 95 of 167)
Source: Rummagene, which extracts columns of genes from supplementary tables. Genes are given as human symbols even where the study used another organism, and not in the table's order.

Column: mmc5.xlsx-h_all_v2022_1_Hs_symbols-Unnamed_308
Genes (641): ABCA2, ABCG8, ACE, ACKR1, ACTB, ACTN3, ACVRL1, ADAM11, ADAM15, ADAMTS1, ADAMTSL1, ADGRF4, ADORA2B, ADRA2B, AFF4, AGAP5, AGO1, AGO4, AKT2, ALOX15B, ANAPC4, ANGPT1, ANK2, ANKH, ANKLE2, ANPEP, ANXA2, ANXA3, ANXA9, APC, APEH, APOBEC1, APOE, APPL1, APPL2, ARAF, ARF6, ARHGAP22, ARHGAP25, ARHGAP27, ARHGAP28, ARHGAP4, ARID5B, ARPIN, ASCL1, ATAD3A, ATAD3B, ATM, ATP1B1, ATP2A2, ATP2B1, ATP5F1A, ATP5PF, ATP6V0B, ATP8B3, ATP9B, AXL, BAD, BAG3, BAX, BCKDHB, BCL10, BCL7B, BCL7C, BMP7, BOD1L1, BORCS6, BRSK2, BTBD18, BTK, C2CD2L, C3, C4BPB, C5AR1, C6, CACTIN, CADM4, CALM1, CALML4, CAMK1, CAMP, CAPN14, CAPRIN1, CAPZB, CASD1, CASP1, CASP3, CASQ1, CBARP, CBS, CD27, CD40, CD59, CDC27, CDC42, CDC50A, CDC6, CDCA8, CDK1, CDK5RAP3, CDKL5, CDT1, CENPX, CHAMP1, CHCHD10, CHD7, CHMP5, CHST6, CKAP5, CLEC10A, CLEC4C, CLEC4D, CLINT1, CLN8, CLSPN, CLSTN2, CLYBL, CNNM4, COG2, COLEC11, CPSF6, CRB1, CTDSP1, CTNNAL1, CXCL12, CYP2E1, DAB2IP, DAXX, DAZ1, DBI, DCHS1, DDB1, DDB2, DDX47, DEFA1B, DEFB4A, DGAT2, DGKD, DHH, DHX33, DHX37, DIXDC1, DLG5, DMTN, DNAH7, DNAJC13, DOCK5, DPF3, DPM3, DPP10, DSCAM, DSCC1, DTNBP1, DYRK3, E2F3, E4F1, EBF1, EDN1, EDNRA, EDNRB, EGF, EIF2AK4, EIF2B4, EIF2D, EIF4A3, ELANE, ELK4, ENG, EPHA4, EPHB2, EPO, EPYC, ERBB4, ERCC1, ERCC2, ERCC6, ERH, ESPNL, ESRRB, ETS1, EXT1, F11R, FABP3, FAM3A, FAM53B, FBH1, FBXO17, FBXO38, FBXO7, FBXW7, FCN1, FEM1C, FGF1, FKBP1A, FLT4, FOXB1, FOXF1, FOXK1, FOXO3, FTH1, FUT7, FZD2, FZD9, GAB1, GABRA1, GAPDH, GAR1, GAS2L2, GATA6, GBF1, GCNT1, GDF9, GIGYF2, GJB3, GLCE, GLI3, GLRA1, GNA14, GP1BA, GPC1, GPR17, GPX1, GRN, GTF2H1, GUCY2F, H1-3, H3C1, H3C4, H4C6, HADH, HAMP, HCAR2, HDGFL3, HECTD1, HES6, HGD, HIC2, HIP1R, HK3, HLA-DOB, HMGB1, HMGB3, HNRNPK, HOMER3, HOXA5, HPGDS, HPN, HRH1, HS6ST1, HSD17B13, HSF1, HSP90AB1, HSPA1B, HSPA1L, HSPA2, HTT, IAPP, IBA57, ICAM1, IFI16, IFNGR1, IFT74, IGFBP7, IGSF9B, IHH, IKZF4, IL11, IL12RB1, IL19, IL22, IL27RA, IL4, INAVA, INPPL1, INSIG1, INSR, IQGAP1, IRX3, ITGA3, ITGA8, ITGAM, ITGAV, ITPKA, ITPKC, JAM2, JPH2, JUN, KAT2A, KCNC2, KCNH1, KCNH5, KCNIP4, KCNMB3, KIF11, KIF26A, KIF2C, KIT, KITLG, KLC4, KLHL22, KLK14, KMT2E, KRT18, KRT2, LARP1, LAX1, LCK, LEO1, LGALS9, LGI1, LGI3, LHX9, LIF, LIMS2, LONP2, LPAR1, LRRC2, LRRC4, LRSAM1, LSR, MACO1, MAD2L1BP, MAP3K11, MAP6, MARCO, MARK2, MBOAT7, MBTD1, MEIS3, MEP1B, MEPCE, MESP1, MFSD2A, MGARP, MGAT4C, MIB1, MID1, MID1IP1, MMP2, MOGS, MSI1, MT-ATP8, MT-CYB, MTHFD1, MTURN, MYH6, MYOD1, MYOZ2, NANOS2, NCOR2, NDFIP2, NDRG4, NDUFA5, NECTIN2, NEMF, NEUROD1, NFATC4, NGF, NHLRC1, NHLRC4, NLRP1, NME7, NMRK2, NNT, NOL3, NOP58, NOS1, NOS2, NOTCH1, NPM1, NPPB, NPY1R, NR1D1, NR1I2, NR2E1, NR2F6, NR5A1, NR6A1, NRAP, NRXN3, NSF, NSMF, NTN4, NUDT17, NUDT4B, NUP43, NYAP1, OASL, OR2G6, OR2M7, OR2W1, OR4D1, OR4F15, OR51E1, OR5T1, OR6M1, OR8K1, P2RX4, P2RX7, P2RY6, PACSIN1, PACSIN3, PAK1, PALLD, PARP10, PARPBP, PBXIP1, PCGF2, PCNT, PCSK2, PDCD4, PDCL3, PDE4B, PDE4C, PDPK1, PGLYRP1, PHF1, PHGDH, PIK3CA, PIK3R2, PIKFYVE, PIP4K2A, PIP4K2B, PIP4P2, PKIA, PKP2, PLA2G12A, PLA2G3, PLAT, PLCB1, PLEK, PLEK2, PLK1, PML, PMPCA, PNPLA1, PNPT1, POLDIP2, POLE3, POLG, PON1, PPP1R11, PPP1R42, PPP2R1A, PPP3R1, PPP6C, PREX1, PRKACB, PRKAG1, PRKD1, PRKDC, PRNP, PROM1, PROX1, PRPF40A, PRSS12, PSMB2, PSME3, PTAFR, PTDSS1, PTEN, PTK2, PTK2B, PTPN5, PTPRC, PXN, RAB12, RAB21, RAC1, RAG1, RAN, RANGRF, RAP1A, RAPSN, RARG, RASSF5, RASSF6, RDX, RELN, REN, RFPL1, RGS9, RHOBTB1, RHOC, RHPN2, RIGI, RIPK2, RIPOR2, RNF215, RNF6, ROCK1, ROR2, RPL13A, RPL27, RPS19, RPS27, RPS6KA1, RPS6KB1, RRP8, RSL1D1, RTP2, RXRA, RYR3, S100A7, S100A8, S100A9, S1PR3, SALL1, SAMD14, SCAMP5, SCAP, SCAPER, SCARB1, SCARB2, SCN4B, SCNN1D, SCRT2, SELENOF, SELENON, SEMA7A, SEMG2, SERBP1, SERPINE1, SERPINE2, SETD4, SGO1, SH2D1A, SH3GLB1, SHANK3, SHH, SHISA6, SHTN1, SIRT1, SKOR1, SLAMF8, SLC1A1, SLC1A3, SLC24A1, SLC25A4, SLC25A5, SLC30A3, SLC3A2, SLC51A, SLC6A13, SLC6A2, SLC7A7, SLCO1C1, SLN, SMARCA4, SMIM1, SMPD1, SMPD3, SMURF1, SNAP23, SNAPIN, SNX32, SOCS2, SORCS3, SPARC, SPCS3, SPEF1, SPI1, SPTAN1, SQLE, SRC, SREBF1, SSBP3, ST8SIA4, STK33, STMND1, STRN3, SULT1A3, SUMO4, SUPT6H, SYK, SYP, SYS1, TAB2, TARBP1, TBX1, TCF12, TFAP4, TFCP2L1, THBS4, THY1, TIGAR, TIPARP, TJP1, TLR4, TMC7, TNF, TNFAIP3, TNFRSF11A, TNFRSF11B, TNFRSF19, TNFRSF1B, TNFSF14, TNFSF18, TNFSF4, TOMM70, TP53, TRAF6, TRAPPC11, TRIM58, TRPM1, TRPM2, TRPV4, TSNAX, TTI1, TTK, TTLL12, UBE2U, UGT1A1, UPK2, USP17L3, USP36, VCAM1, VCL, VDR, VEGFA, VGF, VPS16, VPS51, WASF1, WASHC4, WDR43, WFDC9, WNK1, WNK2, WRAP53, WSB1, XRCC6, YTHDF2, ZBTB20, ZBTB7A, ZBTB7B, ZFP36L1, ZNF451, ZNF579, ZP3, ZYG11B

Column: mmc5.xlsx-h_all_v2022_1_Hs_symbols-Unnamed_309
Genes (626): ABCA2, ABL1, ACLY, ACSL1, ACTA1, ACTB, ACTG1, ACTL6A, ACTR10, ADAD2, ADGRA2, ADGRB3, ADGRF5, ADO, AGO1, AGO3, AGPAT5, AGTPBP1, AIF1L, AJAP1, AKR1B15, AKT1, ALG2, ALG8, ALOXE3, AMBRA1, ANAPC13, ANAPC2, ANGPT1, ANK3, ANKRD23, ANOS1, ANXA1, ANXA8, AOC2, APBB1, APOC3, APOD, APP, APPL1, ARF1, ARG1, ARIH2, ARL13B, ARRB2, ATP1A1, ATP1B2, ATP2A2, ATP2B2, ATP2B4, ATP5F1B, ATP5F1E, ATP6V1A, ATP6V1D, ATP7A, AURKB, AXL, BAD, BCL11B, BCL6, BCL7B, BCO2, BCS1L, BEX4, BHLHE40, BIN1, BLM, BMP2K, BMP4, BMP5, BMP6, BMPR1B, BMS1, BRAF, BRIP1, BRSK1, BSCL2, C5, CACTIN, CADM4, CALM1, CARD10, CASP3, CASP9, CASQ1, CASQ2, CAV1, CC2D2A, CCDC47, CCL2, CCL23, CCN1, CCR2, CCT6A, CD101, CD28, CD63, CD74, CDC42, CDC7, CDH1, CDK11B, CDK5R1, CDYL, CEACAM1, CENPO, CENPS, CEP290, CEP55, CFAP157, CFAP65, CH25H, CHAC1, CHMP2B, CHRAC1, CLEC11A, CNNM4, CNOT6, CNOT7, CNRIP1, COBL, CPEB3, CRTAM, CSRP3, CUL5, CXCL8, DAZL, DBNL, DCPH1, DCTN4, DCUN1D4, DDC, DERL3, DHX36, DIAPH1, DISP1, DLGAP2, DNAH12, DNAJC15, DNPEP, DPP10, DSPP, DTL, DYNAP, DYNC1LI1, DYRK4, E2F2, EBF1, ECPAS, EDN1, EDN3, EDNRB, EFNA1, EFNA3, EFNA5, EGFR, EI24, EIF1AX, EIF2AK4, EIF2B3, ELFN1, ELK3, ELP4, EMP1, EMP2, ENG, ENPP7, EP300, EPB41, EPGN, EPHB2, EPHB3, EPX, ERBB2, ERBIN, ERCC6L2, EREG, ERN1, ERRFI1, ESRRG, EXO1, EXT1, EYS, EZH2, EZR, FAP, FBXO6, FBXW7, FERD3L, FES, FFAR4, FGF2, FIGNL2, FIS1, FLCN, FLI1, FMN1, FOXA1, FRG1, FRMD4A, FRRS1, FSTL4, FZD9, GABBR2, GABRA2, GABRR3, GADD45A, GALNTL5, GALR2, GAPDH, GARS1, GAS2, GAS6, GATA1, GATAD2A, GATAD2B, GBF1, GDAP1, GDF10, GDF2, GDPD3, GJB5, GKN2, GLDC, GLI1, GLRA3, GMCL1, GNAI2, GOLPH3L, GP1BB, GPATCH3, GPD1L, GPLD1, GPR18, GPR84, GPX1, GREM1, GRIP1, GRP, GUCY2D, GUK1, H1-4, H2BC17, H3C3, H4C9, HAND1, HCK, HCN3, HDAC1, HERC1, HERPUD1, HESX1, HEYL, HLA-DPA1, HMGB2, HOMER2, HOXA7, HRH2, HSP90AB1, HSPA2, HSPB1, HTR2A, HTRA1, ICE1, IFNE, IFNG, IFT20, IGFBP4, IGHMBP2, IGSF9B, IKBKG, IL15, IL17RB, IL18, IL1A, IL33, INSR, IP6K1, IRX1, ISG20, ITGA4, ITGAX, ITGB1, ITIH1, ITM2B, IWS1, KCNC3, KCNG3, KDM4D, KIAA0319, KIF20B, KIF5A, KIF9, KISS1, KMT2A, KMT2C, KRT3, KRT79, L1CAM, LAPTM5, LBX2, LCE5A, LCT, LDLR, LDLRAP1, LGMN, LIME1, LIMK1, LMBR1L, LMBRD1, LMNA, LPAR3, LRRC4, LRRC41, LSM2, LTN1, MAGI3, MAP3K9, MAPKAPK2, MAPT, MATN4, MCEE, MCOLN2, MDC1, MDK, MED12, MICU3, MIF, MINK1, MLLT1, MME, MMP1, MORC1, MPP1, MSH6, MST1, MT-CO2, MT3, MTFMT, MTHFR, MTNR1B, MTOR, MYH7, NAE1, NAPEPLD, NBN, NCOA1, NCR3, NDEL1, NDFIP1, NEDD9, NEUROG1, NGFR, NKX6-1, NLRP7, NOP2, NOS2, NOS3, NOX1, NOX4, NPHP1, NR0B1, NR1H4, NR2F2, NR2F6, NRL, NRXN1, NTRK3, NTSR1, NUCB1, OOEP, OR10AC1, OR10G4, OR2T12, OR2W1, OR52I2, OR5D16, OR5M9, OR7G2, OR8K1, OTC, P2RX5, PA2G4, PAK2, PALLD, PCK1, PCK2, PDE1A, PDE4D, PDGFA, PDK4, PDPK1, PDZRN3, PEDS1, PER1, PHLDA2, PIKFYVE, PIM1, PIN1, PINK1, PIP4K2A, PITX1, PKHD1, PLA2G6, PLCB1, PLCB3, PLEC, PLK1, PLXNA3, PLXNB2, PMPCB, PNLIP, PNPLA2, PNPLA3, PNPLA7, POLR2L, PPARA, PPP1R11, PPP1R15B, PPP1R16B, PPP3R2, PRAM1, PRDX5, PRDX6, PRKACA, PRKAG2, PRKAG3, PRKCA, PRLH, PRMT2, PRNP, PROM1, PRUNE1, PSEN1, PSMA5, PSMB3, PSMC2, PSMC5, PSMD10, PSME1, PSMG2, PTK2, PTK2B, PTPRC, PTPRJ, PYCR1, RAB11A, RAB17, RAB21, RAB29, RAB34, RAB8A, RAC2, RAP1B, RARA, RARRES2, RASGEF1A, RBM25, RBM4, RBP3, RD3, RENBP, REST, RGCC, RGL2, RHOBTB1, RHOQ, RIF1, RIMS1, RIN2, RIN3, RING1, RIT1, RNF10, RNF123, RNF207, RNF215, RNF26, ROPN1B, RPA1, RPL27, RPL35A, RPL36, RPS15, RPS29, RPS3, RPS6KB2, RRAS, RRP12, RTEL1, RXRB, S100A10, S100A12, S100A8, S100A9, S1PR3, SAFB2, SAMD14, SART1, SCARB2, SCN5A, SDC1, SELENOF, SEMA3D, SEMA4A, SEPTIN6, SEPTIN7, SERPINB2, SGPL1, SH3RF1, SHH, SHISA6, SIAH2, SIAH3, SIGLEC1, SIGLEC16, SIX6, SLC16A8, SLC25A5, SLC26A2, SLC27A1, SLC30A4, SLC35B4, SLC40A1, SLC5A1, SLC6A9, SLC7A6, SLC8A2, SLCO5A1, SLFN5, SLFNL1, SLPI, SMARCB1, SMPDL3B, SOCS2, SOCS5, SPHK1, SPINK13, SPTB, SRC, SREBF2, STAT1, STAT3, STMP1, STOM, STOX2, STRADB, STX6, SUCLG2, SULT1C4, SULT2B1, SUV39H1, SVIP, SYT1, TACR1, TAF11L2, TANC1, TBC1D3, TBC1D30, TBX2, TECRL, TESK1, TET2, TGFBR2, THOC1, TIE1, TIMM13, TLR9, TMBIM6, TMEM106B, TMLHE, TNF, TNFAIP3, TNFRSF10B, TNFRSF11B, TNFSF13, TNFSF15, TNFSF4, TNR, TOMM5, TP53, TPMT, TRAF6, TRIM27, TRIM32, TRIP13, TRMT6, TRPM4, TSC1, TSG101, TUBB2A, TUBG2, TUFM, TWF1, UBAC1, UBAC2, UBQLN1, UNC5A, UPK3A, UQCC2, USF3, USP34, USP47, VARS1, VEGFA, VNN1, VPS72, VRK1, WAS, WASHC4, WNK1, WNT2, WWOX, XIAP, YTHDC1, ZBTB1, ZBTB16, ZBTB20, ZBTB38, ZC3H12A, ZC3H12D, ZCCHC4, ZFYVE19, ZMYND8, ZNF598, ZNF791

Column: mmc5.xlsx-h_all_v2022_1_Hs_symbols-Unnamed_310
Genes (632): A2M, ABCA3, ABCC1, ABHD14B, ABHD16A, ACOD1, ACSL3, ACTN3, AGL, AGO1, AGO4, AHCY, AIFM1, AJM1, AJUBA, AKAP6, AKR1C1, AKT1, ALCAM, ANGPT1, ANPEP, ANXA1, ANXA2, ANXA3, APC, APEX1, APLP1, APOA1, APOBEC3A, APOBEC3G, ARCN1, ARF6, ARHGAP6, ARID1B, ARL2, ARL5C, ARMC8, ASIC2, ATCAY, ATP11A, ATP1A2, ATP2B3, ATP2B4, ATP5F1A, ATP6V0A2, ATP6V0A4, ATP6V0B, ATP6V0C, ATP6V1G1, ATXN3, AUTS2, AVPR2, AZGP1, BAG6, BANF1, BBS2, BCL7A, BCLAF1, BCR, BDKRB1, BHLHE40, BIRC5, BLNK, BMP5, BMPR2, BOD1L1, BRCA1, BTG2, C3AR1, C6, CA4, CACHD1, CACNA1H, CALB1, CALM2, CAMK2B, CARMIL1, CASK, CASP8, CASQ1, CASQ2, CAV3, CBY1, CCDC125, CCKAR, CCL16, CCL2, CCL3, CCR2, CCR6, CCRL2, CD1A, CD200, CD28, CD40, CD5L, CD68, CD80, CDC42SE2, CDH1, CDHR2, CDK5R1, CDK5RAP3, CEMIP2, CFLAR, CHD4, CHMP3, CITED1, CLASP1, CLEC12A, CLEC4G, CLIP1, CNOT2, CNTN2, COTL1, COX14, COXFA4, CPLX3, CRAMP1, CST7, CTTN, CXCR1, DAZAP1, DCK, DCUN1D4, DDIT3, DDX3X, DDX41, DEDD2, DGAT2, DHFR, DHFR2, DHRS7C, DHX58, DIAPH2, DLGAP1, DMTN, DNAH1, DPYSL5, DRAXIN, DST, DYRK2, EDNRA, EEF2K, EFHC2, EFNB2, EGFR, EGR1, EIF2B2, EIF2S1, EIF3A, ELN, ELOVL5, EMC2, EMP2, ENO4, EPHB4, EPO, ERBB2, ERBB3, ERCC4, ERCC6L, ESRRA, ETAA1, ETFA, ETS1, EXD1, EXD2, F2R, FAM3B, FAP, FAS, FBLN1, FBXO45, FBXO7, FBXW7, FCN1, FERMT3, FES, FGA, FGF21, FGF3, FGF9, FGFRL1, FIG4, FKBP4, FLNA, FOLR1, FOXA2, FPGS, FSHB, FTL, FXYD7, FYN, GABRA2, GABRA3, GAL, GALNT1, GART, GATA2, GCC2, GDNF, GFRA1, GHRL, GIT1, GK2, GLRA1, GMCL2, GP1BA, GP5, GPM6B, GPR20, GPR37, GPRC5D, GRAMD4, GREM1, GRIK1, GSTM2, H1-5, H2AC14, H2AZ1, H3-3B, H3C6, H3C7, H4C15, HAND2, HBEGF, HDAC11, HDAC2, HESX1, HEYL, HLA-DPB1, HMGCR, HMOX1, HOXA11, HPGDS, HSD17B10, HSP90AA1, HSPA2, HTR1A, HTR2B, HTRA2, HTRA4, HTT, IFIT1, IGF1, IHH, IL18, IL1B, IL20, IL21, IL26, INHBA, INSRR, ITCH, ITGA5, ITGB1, ITIH2, ITM2A, JPH4, KANK1, KATNAL1, KCNA5, KCNC4, KCNH6, KCNIP2, KCNK18, KCNQ1, KDM6B, KDSR, KIAA0319, KIF5B, KLK15, KLK3, KLRK1, KRT26, KRT4, KSR1, LAMP2, LAMTOR2, LDB1, LEF1, LEPROT, LGR5, LIMK2, LPL, LRRC26, LRRC8A, LSM10, LTA, LTB4R, LUC7L, LURAP1, MAP1B, MAP3K10, MAP7, MBP, MEAK7, MED11, METTL24, MFAP1, MFNG, MINPP1, MLH1, MMP10, MNAT1, MNS1, MOGAT3, MRPL18, MSTN, MT-ND4, MTA3, MTIF2, MTNR1A, MTR, MYL2, NANOS1, NANOS2, NDN, NDRG3, NDUFA6, NEK10, NF2, NFE2L2, NKAP, NKX3-1, NLRP2, NLRP6, NME7, NOG, NOLC1, NOS1, NOS3, NOTCH1, NPEPPS, NPFF, NPHP4, NPNT, NPR1, NPS, NRDC, NRP1, NRXN2, NUCB2, NUCKS1, NUDT1, NXT1, OAS1, OLA1, OR10G7, OR2A25, OR2H2, OR2T33, OR2V1, OR5L2, OR5M10, OR5M9, OR6V1, OR7G3, OSBPL2, OTX1, OXA1L, OXCT1, P2RX4, P2RX7, P2RY12, PAFAH1B1, PAK1, PAK3, PALM, PALS1, PAN2, PARN, PAXIP1, PBRM1, PCK2, PCSK9, PDCD5, PDE1C, PDE4C, PDGFRA, PDS5A, PF4, PGF, PHB1, PHC2, PHPT1, PIK3CA, PIKFYVE, PIPOX, PITX1, PITX2, PKD2L2, PKIA, PKIB, PLA2G6, PLAAT1, PLEC, PLXNB2, POGLUT2, POLA1, POLDIP2, PPARD, PPM1D, PPP1R3B, PPP2R1A, PRKAA1, PRKAG2, PRKAR1A, PRKCD, PRKCG, PRKCZ, PRKX, PRPF4, PRSS56, PSEN1, PSEN2, PSMB4, PSMB8, PSMC6, PSME2, PTBP2, PTPN11, PTPN2, PTPN22, PTPRO, PTPRQ, QKI, RAB15, RAB17, RAB21, RAB34, RAB3IL1, RAB7B, RABGEF1, RAET1G, RAP2A, RARA, RASGRF1, RB1, RBBP6, RBX1, RELN, RET, RETREG1, RGS4, RHNO1, RHOQ, RHOT2, RIMS1, RLF, RMC1, RNF125, RNF133, RNF167, RNF227, RPRM, RPS25, RPS27L, RPS6, RPTOR, RRAS, RSPO1, RTRAF, RUVBL1, RYK, RYR1, RYR2, S100A12, S100A13, S100A4, S100A9, SAA1, SACK1D, SAXO6, SCARA5, SCNN1G, SCUBE3, SDR16C5, SEC14L1, SELENOK, SEMA4A, SEMA4G, SEMA6D, SENP6, SEPTIN5, SEPTIN7, SERPINB12, SERTAD1, SERTAD3, SESN2, SETMAR, SFPQ, SFXN3, SH3RF2, SHISA2, SIRT6, SIX1, SLC12A2, SLC13A2, SLC1A1, SLC25A23, SLC25A31, SLC25A53, SLC25A6, SLC30A6, SLC44A4, SLC5A2, SLC6A4, SLC6A9, SLC8A1, SLC8A2, SMARCA4, SMARCC1, SMG5, SMTNL2, SNAP23, SNCB, SNX14, SNX6, SP1, SPA17, SPAG8, SPART, SPATA2, SPOPL, SPRED2, SPTBN1, SRF, SRPK1, STAP1, STAT3, STK11, STX18, STX1A, STX2, SUCLA2, SUCLG1, SULT1B1, SULT2A1, SV2A, SYCE1, SYNE2, SYNJ2BP, SYT3, TADA2A, TBC1D10B, TBC1D3H, TBC1D9, TBX20, TBX5, TBXA2R, TEAD3, TENM4, TENT5C, TERF1, TERT, TGFB1, THOC6, TIMM10, TJP1, TMCC1, TMOD1, TNFAIP8, TNFRSF10A, TNFRSF14, TNFRSF4, TNFSF18, TNN, TNXB, TOP2B, TP53, TPD52L1, TRAF4, TREM2, TRIM24, TRIM41, TRIM5, TRIM63, TRIP13, TRPC7, TRPM3, TRPM4, TSC2, TTI1, TTK, TUB, TUBB2A, TUBE1, TUBG1, TVP23C, TWIST1, TYRO3, UBE2M, UBE2N, UBE2O, UBL5, UNC13A, UNC5B, URB2, USH2A, USP2, USP22, USP5, VCX, VIP, VPS11, VPS39, VPS4A, VPS4B, VTN, WARS1, WASL, WDR1, WNK4, WNT3A, WNT5A, WNT7B, XRCC6, XRN1, YBX1, YTHDF2, YWHAZ, ZBTB20, ZBTB7C, ZC3H12A, ZCWPW1, ZDHHC5, ZEB2, ZFP36L1, ZIM2, ZNF564

Column: mmc5.xlsx-h_all_v2022_1_Hs_symbols-Unnamed_311
Genes (618): A1CF, AASDHPPT, ABHD10, ABL1, ABRAXAS2, ACACA, ACAT2, ACR, ACSM3, ADAD2, ADAM17, ADAM22, ADIPOR1, AFF4, AGBL3, AGO3, AGO4, AGTR1, AIDA, AKR1C2, ALDH1A2, ALG12, ALOX5, AMBRA1, ANG, ANKRD1, AOX1, AP1S2, APEX1, APOBEC3B, APOBEC3F, APOC2, APP, AQP9, AREG, ARF1, ARF3, ARF5, ARHGAP27, ARHGAP40, ARHGEF4, ARL2, ARPC5, ASAH2, ASB8, ASPG, ATG13, ATM, ATP13A1, ATP1A3, ATP2C2, ATP5PB, ATP6V1C2, ATP6V1H, ATR, AZU1, B2M, BACH1, BAG4, BAIAP2L2, BANK1, BCL10, BCL2, BCL6, BCOR, BICD1, BIN3, BIRC7, BMF, BOLA2B, C1QL3, C4A, C7, C9orf72, CARD11, CARF, CATSPERG, CAV1, CAV2, CBLC, CBLN3, CBY1, CCKBR, CCL1, CCL2, CCL3, CCL4, CCN3, CCNB3, CCND1, CD2, CD302, CD36, CD80, CD83, CD86, CDC73, CDK5RAP1, CDT1, CELA2A, CEP70, CH25H, CHD6, CHD7, CHFR, CHMP1A, CHMP1B, CHST10, CHST3, CHTOP, CKLF, CLASP2, CLEC12B, CLIP3, COMMD9, COX5A, CPLX4, CPZ, CRISPLD2, CROT, CRTC3, CSRP3, CTTN, CXCL12, CXCL17, CXCR2, CYLD, CYRIB, DAGLB, DCAF12, DCLK2, DCP1B, DDHD2, DDX1, DDX5, DDX50, DGAT2, DGAT2L6, DLG1, DLG4, DNAI2, DNAJA4, DPY19L1, DRC4, DUSP1, DYNC2H1, EDNRB, EGFR, EGR2, EHBP1L1, EHD3, EIF2B5, EIF2S3, EIF4G3, ELAPOR1, ELF4, ELP5, EMC1, EMC10, EMD, EMP3, EN1, ENO1, EP300, EPB41L5, EPC2, EPHA10, EPHA4, EPHB6, EPS15, ERBB3, ERBB4, ERCC6, ESPL1, ESRRB, ETFB, ETS2, EVC, EXOC6, EXOSC3, EYA4, EZR, F2RL1, FAIM2, FBN1, FBXL5, FEM1C, FERD3L, FFAR1, FGB, FGF2, FGF23, FGF4, FGFR2, FLCN, FLRT3, FOXF1, FSHR, FUNDC2, FXYD6, FYN, GABPA, GABRA4, GALNT2, GART, GATA2, GATA3, GBP6, GCGR, GDF2, GDI2, GFER, GFRA2, GIMAP7, GJA1, GLI1, GLIPR1L1, GLRB, GLUD1, GP9, GPAM, GPC5, GPR173, GREM1, GRN, GSK3A, H1-10, H2AC25, H2BC3, H3C11, H4C13, H4C14, H6PD, HADHA, HBE1, HCFC1, HCK, HCRT, HDAC3, HERC4, HES1, HES5, HFE, HLA-DQA1, HNRNPU, HOXA13, HSP90AA1, HSP90AB1, HTR1B, HTR2A, HTR2C, IARS1, ID1, IDE, IFNL1, IFT81, IGL, IK, IL1R1, IL2, IL24, ILK, IMPG1, INS, IPMK, IRF2BPL, IRF8, ISL1, ITFG2, ITGA7, ITGAV, ITGB3, ITIH3, JPH4, KCNA1, KCND1, KCNE5, KCNIP1, KCNIP4, KCNK16, KCNK3, KDM5A, KEL, KIF11, KIF15, KIF23, KIF3B, KRAS, KRT5, KRTAP7-1, LACRT, LCK, LEP, LEPROTL1, LGALS3, LIPH, LMO7, LPAR6, LPGAT1, LRP5, LRRC59, LRRK1, LTA, LTB4R2, LTBP1, LYAR, LYN, MACF1, MAD1L1, MAD2L1, MAP3K10, MAP3K11, MAP3K12, MAP3K21, MAPKBP1, MAPT, MARK2, MARK4, MASTL, MAU2, MCF2, MED12, MED18, MEGF10, MEIG1, METTL5, MFAP2, MFF, MFSD2A, MGA, MGAT1, MIEF1, MMP11, MMP14, MPDZ, MRPL46, MTHFD1, MTNR1B, MTRR, MUL1, MUSK, MYF5, MYL3, MYO3A, MYOZ1, NABP1, NAT10, NBL1, NCF1, NDST2, NDUFA13, NDUFA7, NEDD4, NEUROG3, NIN, NME5, NME7, NOCT, NODAL, NOLC1, NOS2, NOS3, NPC1, NPY5R, NR4A1, NRBF2, NRP2, NSMF, NSUN2, NUB1, NUF2, NUMA1, NUP210, NUP214, NUP98, OBSL1, OCA2, OCM2, OCRL, OPN1MW, OPRM1, OR13J1, OR2A12, OR2AJ1, OR2T1, OR4S1, OR5M1, OR5M10, OR6C68, OR7A10, OSGIN1, OXT, P2RX1, P2RX7, PABPC1, PAFAH1B1, PAG1, PAK2, PAX8, PBRM1, PDE4D, PDE7A, PECAM1, PHF12, PHGDH, PIK3CB, PIP5K1A, PITX2, PKD1, PLA2G10, PLA2G3, PLA2G7, PLG, PLK1, PNP, POLB, POLR3H, PPP1R9B, PPP2R2D, PPP2R5D, PPP3CA, PRDM15, PRDX2, PRKAB1, PRKACA, PRKAR1A, PRKCB, PRKCE, PRKCG, PRKD2, PRKN, PROX1, PRPF3, PRR7, PSD, PSMB10, PSMC6, PTAFR, PTDSS2, PTGS1, PTK2B, PTPN6, PTPN9, PTPRS, PWP2, PYCARD, QARS1, RAB21, RAB43, RABEP1, RABIF, RAC1, RADX, RAP2B, RARG, RARRES2, RASGRF2, RAVER1, RBM22, RBM3, RBM8A, RBP4, RBX1, RCN3, REC8, REG3A, RGL1, RGS7BP, RHOA, RHOB, RHOG, RINT1, RIPK1, RIPK2, RNF149, RNF185, ROCK1, ROCK2, RORA, RPS7, RPTOR, RSU1, RTKN2, RTP4, RXRA, S100A12, S100A6, SACK1D, SAMD4A, SCGB1A1, SCNN1A, SDR16C5, SEC22B, SEC24D, SEM1, SEMA3G, SEMA4C, SEMA5A, SEPHS2, SERPINE2, SF3A2, SFRP1, SHISA7, SHROOM3, SI, SIPA1L1, SIRT1, SIRT2, SIX3, SLC16A13, SLC16A3, SLC23A2, SLC45A3, SLC5A3, SLC7A10, SLC8A1, SLC8A3, SLC9A1, SLFN14, SMARCA4, SMARCC2, SMPDL3B, SNCA, SNCAIP, SNRPA1, SOHLH1, SORT1, SOS1, SPICE1, SPTBN2, SRF, SRPK1, SRPK2, SSC5D, STAB2, STAP1, STAT1, STAT5B, STEAP1B, STK39, STOM, STRADA, STX3, SUCLA2, SULT1A4, SYNGAP1, SYNJ1, SYT11, TAF1, TAFA5, TBC1D13, TBC1D9, TBPL1, TBX3, TELO2, TERF2, TGFB2, TIMELESS, TIMM9, TIPE2, TLR3, TM7SF2, TMEM250, TMEM63A, TMEM79, TMOD3, TMPRSS3, TMSB4X, TMT1B, TNF, TNFSF13, TNFSF4, TP73, TPD52L1, TPT1, TRAF4, TRAT1, TREM2, TRPV2, TSC1, TSC2, TSG101, TSPOAP1, TTC5, TTN, TUBB2B, TUBGCP4, TXN, TYMS, TYROBP, UBA1, UBR4, UBXN7, UMOD, UNC13C, UQCR10, URB1, USP12, USP33, USP8, VAV1, VPS13C, VPS33A, VSNL1, VWF, WFDC11, WNT10B, WNT3A, WNT4, WNT9B, WWTR1, XCL1, YIPF2, ZFYVE1, ZNF304, ZNF367, ZNF439, ZNF709

Column: mmc5.xlsx-h_all_v2022_1_Hs_symbols-Unnamed_312
Genes (622): ABCD4, ABHD5, ABHD8, ABITRAM, ACAD11, ACOT9, ACSL5, ACTA2, ACTN2, ACTR3C, ACVR1, ADAM2, ADGRF1, ADGRG3, ADGRV1, AGTR2, AHR, AKAP5, AKT2, ALDH1A3, ALKAL2, ALKBH5, ALX4, AMELY, ANGEL2, ANO6, ANXA3, AP1G2, AP3M1, APOA1, APOBEC3A, APOBEC3H, APOC3, APOE, APP, ARHGAP27, ARHGEF18, ARRB1, ASAP1, ATF4, ATG9A, ATP12A, ATP13A4, ATP1A2, ATP2B1, ATP2B4, ATP5PB, ATP6V0A1, ATP6V0E1, AURKA, AXL, B2M, B3GAT1, B3GAT3, BAG3, BAK1, BCL10, BCL2L1, BECN1, BGLAP, BID, BMP2, BNIP1, C2CD3, C4B, C8A, CA4, CABP4, CACNG8, CADPS2, CALM2, CALM3, CAMLG, CAV1, CAV2, CAV3, CCL21, CCL27, CCL3, CCL4, CCL4L2, CCL5, CCND2, CCNE2, CCR2, CD28, CD320, CD79A, CD86, CDC14B, CDC42, CDC42SE1, CDC50A, CDK5RAP2, CEACAM1, CECR2, CENPV, CHMP1B, CHMP2A, CHST1, CHST10, CHST2, CLDN12, CLEC14A, CMTM6, CMYA5, CNOT10, COG7, COX7C, CRACR2A, CREB1, CRNN, CSNK1G1, CTAGE6, CTDNEP1, CUX2, CX3CL1, CYBRD1, DAB2IP, DCAF4, DDX3X, DDX4, DGKZ, DHX9, DIRAS3, DLG4, DMBT1, DMTN, DNAH12, DNAJC2, DOC2B, DOK5, DUOXA2, DUSP2, DUSP26, EEF1A2, EFEMP1, EGF, EGR1, EGR2, EIF2B1, EIF2S1, EIF4A3, EMX1, EN2, ENSA, ENTPD8, EP300, EPB41L5, EPHA3, EPHA8, EPOR, ERBB2, ERCC1, ERCC2, ERF, ERI3, ERP44, ESPNL, ESRRG, ETV1, EXOSC9, EXT2, EYA1, EYA3, FABP5, FAF2, FAIM2, FAM20A, FAP, FBLN1, FBXW8, FFAR2, FGF1, FGF5, FGF8, FHL2, FIS1, FJX1, FKRP, FLCN, FLOT2, FLRT2, FOLR2, FXYD5, FZD1, FZD5, G6PD, GABPB1, GABRA5, GAD2, GATA3, GCK, GEMIN4, GFRA3, GHDC, GIT1, GMPPB, GNAI3, GNAT1, GOLGA3, GOLGA7B, GPAM, GPR4, GRAMD1B, GREM1, GSK3B, GTF2H2C, GTF2H5, H3C11, H3C8, H4C5, HCLS1, HDDC3, HDGFL2, HECTD1, HFM1, HIBCH, HLA-DQA2, HMBOX1, HMGB1, HMOX1, HMX2, HNRNPAB, HOOK1, HOXB3, HSD17B3, HSD3B1, HSF1, HSP90AB1, HTR1D, HTR2C, ICOS, ID2, IDO1, IFIH1, IFNL1, IGLL1, IL10RA, IL15, IL18R1, IL20, IL2RA, IMMP1L, INO80D, INPP5K, INSIG2, INSR, IRF3, IRF8, ISG15, ITGA1, ITGA9, ITGB8, ITIH4, JADE2, JPH2, JUP, KCNC1, KCND2, KCND3, KCNIP3, KCNK18, KDM6A, KHDC1, KIF2A, KIF5A, KLHDC10, KLHL11, KLHL3, KNTC1, KRT18, KRT6A, KRTAP15-1, KRTAP8-1, KSR1, LAMA3, LAMA5, LANCL2, LCLAT1, LCN2, LGALS3, LHX9, LIF, LIMS2, LIN28A, LPAR4, LPIN1, LRP12, LRP4, LRRC59, LTK, LTN1, LYN, MAD1L1, MAP1A, MAP3K11, MAP3K7, MCU, MDGA1, MDK, MECP2, MED13L, MEIG1, MFAP4, MGARP, MGAT2, MIER1, MIIP, MMP12, MMP2, MNDA, MOCS3, MORC1, MRGBP, MRPL15, MS4A1, MSH2, MSMO1, MT-ND1, MT3, MTMR8, MUSK, MVD, MYADM, MYF6, MYL4, MYRFL, NANOS3, NCAM1, NCAPH2, NCCRP1, NCK2, NCKAP1L, NCSTN, NDUFA8, NDUFB11, NEK4, NEURL1, NGF, NKD2, NLRX1, NOMO1, NOS3, NOTCH1, NOX3, NPM1, NPPA, NR1H4, NR1I2, NR2E1, NSF, NUDT19, NUFIP1, NUP210, NUP98, NUSAP1, OAZ3, ODF1, OGDH, OPN1LW, OR2A1, OR2T6, OR2T8, OR5M1, OR6C65, OR8B3, OR9G1, ORC1, OSTM1, OXTR, P2RX3, PALLD, PARN, PATL1, PAX2, PAX6, PAXIP1, PCSK9, PDE8A, PDE9A, PDGFRB, PDIA4, PER2, PFN3, PHACTR2, PHACTR4, PHC1, PHF10, PHF19, PHLPP2, PIK3CB, PIK3R1, PIK3R4, PILRB, PIP4P1, PJA1, PKD2, PKDCC, PKIB, PLD6, PLEKHG2, PLOD3, PLS3, PLXNB3, PLXND1, POLD1, POLDIP2, POLR1H, POLR3K, POMC, PPARG, PPP3CB, PRCP, PRDX1, PRDX5, PRKAR1B, PRKCE, PRKCH, PRKCQ, PRKD1, PRKG2, PRND, PSAP, PSEN1, PSMB5, PSMD4, PSTK, PTGS2, PTPN12, PTPN6, PTPN9, PTPRD, PUSL1, RAB11B, RAB17, RAC3, RALGDS, RAN, RB1, RBBP8, RBM4, RBPJ, REEP4, REEP6, REN, RGCC, RGL3, RGPD4, RGS9, RHEB, RHOA, RHOC, RNF2, RNF212, RNF217, RNF31, RNF40, RORC, RPAP2, RPL23, RPS19, RPS27A, RPS27L, RPS6KA4, RPS8, RTL4, RTN4, RUFY2, RUVBL1, S100A10, S100A11, S100A12, S100A7, SAMD4A, SASH3, SATB2, SCAF11, SCG3, SCNN1B, SCP2, SCRIB, SDC1, SEBOX, SEH1L, SEMA3D, SEMA3E, SEMA5A, SEMA6A, SFRP1, SGMS2, SGPP1, SH3RF1, SHANK1, SHISA9, SHLD2, SIAH3, SIN3A, SIPA1L1, SIRT6, SIX1, SKI, SKOR1, SLC10A3, SLC30A5, SLC30A8, SLC39A11, SLC4A11, SLC5A1, SLC5A4, SLC6A5, SLC7A10, SLC7A11, SLC8A1, SLC8A2, SLC9A1, SLF1, SLN, SMARCD1, SNAP91, SNW1, SNX13, SPAG6, SPDYE3, SPHK1, SPI1, SPINK1, SPP1, SRI, SRPK2, SRSF4, SSTR1, ST8SIA6, STAT3, STAT5A, STIL, STX4, SULF1, SUMO1, SUPT7L, SYVN1, TACSTD2, TAF2, TAF7, TAL1, TBC1D3, TBK1, TBX18, TEC, TENM2, TET3, TFPI, TFPI2, TGFB3, THAP11, THRAP3, TIAM2, TIMELESS, TIMM9, TIPRL, TLX2, TMEM106B, TMEM165, TMEM59L, TNFAIP3, TNFSF8, TNXB, TPCN1, TPI1, TRAF1, TRAF2, TRH, TRIM39, TRIM46, TRIM54, TRPC5, TRPM5, TRPV4, TRUB2, TSHR, TSPYL4, TTBK1, TTYH3, TUBB, TXK, TYRO3, UBASH3B, UBB, UBE2D3, UBQLN2, UCHL1, ULBP3, UMOD, UNC13D, USP46, USP49, VAC14, VAV1, VAV2, VPS13A, VPS26A, VPS36, VPS4A, VPS4B, VTCN1, WDR1, WDR70, WDR72, WFDC1, WFDC9, WNT1, WNT2B, WWTR1, XPR1, XRCC2, YJU2, YOD1, ZFP36, ZIC2, ZNF207, ZNF433, ZNF579

Column: mmc5.xlsx-h_all_v2022_1_Hs_symbols-Unnamed_313
Genes (620): ABL1, ACIN1, ACSL4, ACTBL2, ACTN3, ADGRE5, ADNP, ADTRP, AGER, AHR, AK1, AK3, AKT1, AKT1S1, ALAS1, ALKAL2, AMH, AMIGO1, ANG, ANGPT1, ANGPT4, ANK2, ANOS1, ANPEP, ANTKMT, ANTXR1, ANXA9, AOC3, AP1M1, APH1A, APLNR, APOA2, APOB, APOBEC3F, APP, APPL2, AQP10, ARF4, ARHGAP1, ARHGEF11, ARHGEF26, ASTN1, ATP1A4, ATP6V1B1, ATP6V1G2, ATXN7, AURKC, B9D2, BACE1, BACE2, BBS2, BCR, BIRC6, BLOC1S6, BMP1, BMP4, BMP7, BNC1, BNIP3, BOLA1, BRAF, BRD7, BRSK2, C4BPA, C8B, C9orf72, CA14, CACNG7, CACNG8, CALHM5, CALM1, CALR, CARD11, CARD9, CAT, CCDC66, CCDC88A, CCDC88B, CCL11, CCL20, CCL25, CCL5, CCL8, CCND1, CCP110, CD1A, CD28, CD4, CD79B, CDC14A, CDC42BPA, CDC42SE2, CDH1, CDH24, CDK5RAP2, CDK6, CENPX, CEP120, CERS6, CFAP263, CHD6, CHMP3, CHMP6, CHP2, CLDN1, CLDN5, CLEC11A, CLEC17A, CMTR2, COX6A1, CREB3L1, CREBZF, CTSA, CTTN, CTTNBP2NL, CUL7, CUX2, CX3CL1, DAPL1, DCN, DCP1B, DDIAS, DDN, DDX11, DDX5, DDX54, DGAT1, DIP2B, DISC1, DISP1, DKK1, DMD, DNAI1, DOC2A, DPF1, DROSHA, DUOX2, DUSP4, DYRK3, EGR2, EIF2AK1, EIF2S1, EIF4E3, EME2, EMP2, ENDOG, ENG, ENOX1, ENPP7, EPB41, EPHA2, EPHA4, EPHA5, EPHB2, ERN1, ESR1, ESYT2, ETV2, EYA3, EZH1, FA2H, FANCL, FARP1, FBLN1, FBXL15, FBXO5, FCER2, FCGR3B, FERMT1, FES, FEZ2, FGF13, FGF2, FGF6, FLCN, FLRT1, FMN1, FMR1, FOXH1, FOXR1, FURIN, FXYD4, FXYD5, FZD4, GABRA5, GABRA6, GAL3ST1, GALNT3, GALR2, GATA1, GATA2, GATA4, GATM, GCC2, GCNT1, GDF6, GDNF, GFAP, GGA1, GLI1, GMPPA, GNAT3, GNB2, GNL3L, GNPTAB, GOLGA3, GP1BA, GPER1, GPR52, GPR65, GPRC6A, GRAMD1C, GRAMD2A, GTF2H2C_2, GTF2H5, H1-10, H1-5, H2AC8, H2BC9, H3C12, H4C12, HACD2, HASPIN, HCK, HDAC1, HFE, HIF1A, HIGD2A, HLA-DQB1, HMGB2, HMOX2, HNRNPU, HOXA2, HOXB7, HSD3B2, HTR1E, HTR2A, HTT, IBTK, ICOS, IDI2, IFI27, IFNA1, IFNG, IGF1R, IKBKE, IL16, IL1B, IL27RA, IL2RG, INPPL1, IRAK1, IRS1, ITGA4, ITGAD, ITGB1BP1, JAK1, JAK2, KCNC2, KCND3, KCNE4, KCNH6, KCNIP2, KCTD6, KDM1A, KIF11, KIF1A, KIF21B, KIF23, KIF5B, KLHL2, KRT6B, KRTAP11-1, KYNU, LAMB2, LAMTOR1, LBR, LDB1, LDHA, LETM1, LGALS12, LHCGR, LIF, LILRB2, LIMK2, LIN7A, LONRF1, LRP2, LRP6, LRRC4B, LRRC8E, LY86, LYN, MACROH2A1, MAP1B, MAPK1, MAPK8IP2, MARF1, MAVS, MCM3AP, MCOLN1, MEF2A, MEF2C, MFGE8, MGAT3, MLH3, MMP13, MMP3, MMRN1, MMRN2, MPL, MRPL22, MSTN, MSX1, MT-ND2, MVD, MVK, MYADM, MYB, MYH6, MYL5, MYO1D, MZB1, N4BP1, NANOS1, NBR1, NCBP1, NDUFA9, NDUFAF7, NEDD9, NELFE, NEUROG2, NEUROG3, NFE2L2, NIM1K, NINJ1, NIPBL, NOTCH1, NOTCH2, NOX4, NPNT, NPPB, NPS, NPY, NR2F6, NR5A1, NSD2, NSD3, NTF3, NTPCR, NTRK3, NTSR1, ODF1, ODF2, OR10K2, OR13C2, OR1A2, OR2G3, OR2J2, OR4C13, OR5AK2, OR6C3, OR8A1, OR9G1, ORAI1, OVGP1, OXCT2, P2RX4, PAK2, PAM, PAOX, PAPLN, PAX2, PAX5, PAX6, PCGF2, PCNA, PDE12, PDE1B, PDE7A, PDE9A, PDHA1, PDZD2, PDZRN3, PGAP2, PGLYRP1, PHACTR4, PHF10, PHKG2, PHLDB2, PHPT1, PIK3R2, PINK1, PIP4P2, PJA2, PLA2G12A, PLA2G12B, PLAGL2, PLCB1, PLCL2, PLPP3, PLPP4, PLPPR3, PLSCR1, PLXNB1, PNPLA7, POLE, POM121L2, POR, POU2AF1, PPP1R16A, PPT1, PRKCH, PRKCI, PRKCZ, PRKD1, PRRX1, PRTG, PSMB6, PSMD6, PSME4, PSMG2, PTCD2, PTP4A1, PTPN11, PTPN13, PTPN2, PTPN22, PTPRF, PYCARD, QPCT, QSOX2, RAB29, RAB30, RAET1G, RAG1, RALB, RAN, RANBP1, RAP1GDS1, RAPGEF2, RASL10B, RB1CC1, RBM24, RBMY1A1, RCVRN, REP15, REST, RGL1, RGL2, RGMA, RGS4, RHOU, RILPL2, RIOK2, RIPK4, RIT2, RMI1, RNF175, RPA2, RPN2, RPS14, RPS19, RTEL1, RUNX1, RUNX2, RWDD3, RXFP3, S100A8, S100B, S100G, S1PR1, SAMHD1, SANBR, SCD, SCIN, SCN1A, SCTR, SCYL2, SDC4, SDR16C5, SEC16A, SEC61A1, SEPTIN8, SERPINB4, SF3B3, SFRP2, SIN3B, SIX3, SLC11A1, SLC16A7, SLC17A7, SLC19A2, SLC1A1, SLC25A12, SLC25A31, SLC26A6, SLC2A9, SLC35D2, SLC39A10, SLC46A2, SLC5A5, SLC6A19, SLC8A3, SLC9A2, SLIT2, SLURP1, SMARCD2, SMARCD3, SMG5, SMPD3, SMPD4, SMTNL1, SNX4, SOS1, SOST, SOX13, SPAG9, SPDEF, SPDYC, SPDYE2, SPHK2, SPIDR, SPINK2, SPN, SPNS3, SPTSSB, SPX, SQSTM1, SRSF5, SS18L1, SSH3, SSTR3, STAB1, STAT5B, STC1, STC2, STING1, STK3, STK32A, STOX1, STX5, SYT10, TAB3, TAF4, TASOR, TBC1D24, TBC1D4, TBL1XR1, TCTA, TEKT3, TFAP2B, TFEC, TGFB2, TH, THBS1, THOC1, TICAM2, TIMM8B, TM4SF20, TMEM165, TMEM88, TNFSF9, TNRC6C, TOMM7, TP53, TPCN1, TPM1, TRAF2, TRAF6, TRAPPC6A, TRIM21, TRIM27, TRIM54, TRIM58, TRIM64B, TTLL9, TTR, TUBB6, TUBB8B, TVP23A, TYK2, TYROBP, TYW3, UBE2B, UBE2S, UBQLN1, UCN, UNC13A, USP14, USP5, USP9X, UTRN, VCAM1, VEGFA, VTN, WARS1, WAS, WBP11, WDPCP, WDR19, WHR1, WNT5A, WSB1, XIAP, YBX2, YOD1, YTHDC1, YTHDF1, ZBTB8A, ZC3H12A, ZC3H15, ZDHHC1, ZDHHC17, ZDHHC20, ZEB1, ZMYND10, ZNF114, ZNF319, ZYX
